Gene lists read by software from the paper's tables and supplementary files (Rummagene). Names were converted to human gene symbols, whatever the organism studied; row order is not kept.

Genes (93): ABCC2 APC AREG ARID4A BAG1 BARD1 BCL2L1 CCNE1 CD59 CD9 CDH13 CDK16 CDKN1B CDKN2A CDKN2D CEACAM1 CRKL CYP1A1 DAB2 DCC DDIT3 DIRAS3 DVL3 EGR1 EIF2AK2 ERCC4 ESR1 ETV1 FANCA FASLG FGF12 FGFR4 FOLR1 FOS FZD7 GLI1 GRPR HBEGF IGFBP2 IGFBP3 IL12B IL1A IL4 JAK2 KLF6 L1CAM LCK LIF LYN MALT1 MAPK10 MCC MCL1 MLF1 MMP10 MTOR MUC1 MYBL2 MYC MYCL NTRK1 PDGFA PDGFRB PGR PRKAR1A PTK2 PTPRH RHOA SERPINE1 SKI SMARCA4 SOD1 SPP1 TAL1 TEK TFF1 TGFA TGFB2 TGFB3 THBS2 TIMP1 TK1 TNF TNFRSF10B TNFRSF1A TNFSF8 TYRO3 VEGFA VEGFB WNT1 WNT2 WT1 XRCC2
Column: 2043-9113-2-16-S1.xlsx-Sheet1-IL6
Caption: We employ the AMFES on the prostate cancer (GSE**1**)  Additional file 1GSE18655_96_Biomarkers. An MS Office Excel file which contains a list of gene symbols of 96 biomarkers of GSE18655 samples  Click here for file

Paper: PMC3524788
